Source: Rummagene, which extracts columns of genes from supplementary tables. Genes are given as human symbols even where the study used another organism, and not in the table's order.

Genes (721): PLXNB1 MACF1 DLC1 SLC17A7 SOBP STRN4 PRPF8 DIRAS2 ARFGEF1 GNAZ PHF20 EEF2 MADD RAPGEF1 LRP1 SYNJ1 PIGQ PDE4B USP5 NTRK3 PHYHIP ULK1 ATN1 SLC12A5 GLUL PLP1 FRY KIFC2 SMARCC2 PTPN5 SMARCA2 PRKCE TBC1D9 AGPAT3 CLASP2 GNB1 SEZ6L2 PDS5B RPH3A ARHGEF17 HIPK2 THRA APBA1 MYT1L CAMTA2 TCF25 KCNH1 SPEG SHANK1 SPTBN2 CDK5R1 DSCAM PER1 GIT1 CTNND2 SAP130 B3GAT1 SIPA1L3 PPARGC1A SNAP25 ATF7IP SPRN ANK1 MEF2D RERE PHLDB1 XPO7 DAB2IP PCNX3 YWHAG ARHGEF7 ITPR1 MTSS2 MYO16 PCDH9 ARHGAP33 MFHAS1 PUM2 PLD3 LRP8 HEATR5B UBA1 RC3H1 ULK2 ARHGEF11 TRRAP CAMSAP2 ATP1B1 ATP1A2 DLGAP2 TTYH1 PDZD2 CLASP1 PRR12 DMXL2 HTT ZFR TMEM151B ARHGAP44 NWD1 PTPRD VPS13D ARHGEF4 PLXNA4 PREX1 MGAT5B ACTB EML2 LMTK2 KIF21B PPP2R2C ZMIZ2 BAZ2A SLC6A1 PITPNM1 GRIN1 ATP13A2 REV3L FOXO3 IRF2BPL PLEC SLC1A2 NAV2 LRP3 DICER1 UBR3 NRGN BCL9L LMTK3 PLXNA2 PTPRJ DPYSL2 PTPN11 CACNA1B DLG5 MAP2 PPP2R5B PTK2 CELSR3 WDFY3 ANKRD11 GPM6A TSC2 UBQLN1 PIP5K1C PLXNA1 FAM120A EIF4G3 MED13 RYR2 PRICKLE2 OGDH DOP1B GRIK3 NPTXR CKB ARRB1 SKI ATP2B2 TEF ZC3H7B MYCBP2 ITSN1 ARAP2 PPFIA3 ARID1B DIP2C SCAP STK25 LRRC7 RALGAPA1 CELF5 ELMO2 SGSM2 AP2A1 CELSR2 TRAK2 HIPK3 CUX1 PTCH1 EHMT1 PGM2L1 TMEM8B ZNF106 BMPR2 TNS3 RTN4R ARID2 ARHGAP20 TULP4 NISCH DPP8 OXR1 TNPO2 WDR13 GPRIN1 MAGI2 ZMIZ1 SNPH AGTPBP1 SETD5 DTX1 LRRC8B SRGAP3 EHMT2 HNRNPUL1 PTPRF DHX30 HCFC1 GRM4 WWC1 KCNMA1 ZEB2 GSK3B DIP2B BPTF MAP7D1 SECISBP2L SPIRE1 DZANK1 FHIP1B DOCK9 CACNA1I UBE2O AMPH APC PACS2 HDAC5 NRXN1 CPLX1 CAMK2N1 PCNX1 USP9X NCKAP1 FYN PHF12 PPP6R2 KCNA2 ATP6V0D1 ATMIN TTBK2 KNDC1 PCDH10 TNK2 NFIC CHD4 SPEN STXBP1 IQSEC2 SLITRK5 CLTC TBC1D9B TRIM37 TSPOAP1 PREX2 IPO13 DNM1 ACO2 MTMR4 RELN EPHA4 TCF4 SIPA1L2 BSN WNK2 ARID1A ALDOC KCNQ3 NTRK2 SMPD3 IDS PTPRG MAPK8IP3 ARHGEF2 ABCG1 ATG9A ABR DCLK1 NUP98 BCAN SYT1 CAMKK2 RIPOR1 DGKZ ATG2A PPM1E ARNT2 ARVCF CHD3 TMEM63B PRKACB SORL1 DYNC1H1 PKD1 DNAJC6 TRIM9 PITPNM2 STOX2 AHDC1 BAP1 PRRC2C ENC1 RALGDS IPO4 CPLX2 MED16 RASGRP1 ANK2 DLG2 IQSEC3 MBP LRRN2 COBL SGIP1 MAGED1 PTEN TLN2 SORT1 MAST2 RAP1GAP ALS2 LINGO1 MED13L TUBB4A NAV1 R3HDM1 NSD1 DISP2 DLGAP3 ADD1 WDR6 KIF5A LARGE1 CIT GABBR2 JPH3 NAV3 OLFM1 TRO SLC24A2 NLGN2 AFF4 PRRC2A CRTC1 NGEF SPTB UBQLN2 MED14 TNKS APOE SPHKAP ZER1 CPT1C PI4KA UBAP2L AAK1 HIVEP2 LRRC41 BRSK1 SLC4A3 HUWE1 KCNT1 RTN1 CHD5 ADNP MAP1A CHD6 TRPC4AP MAN2A2 NF1 TRPM3 INPP4A EIF4G2 ATP2A2 HSP90AB1 IPO5 R3HDM2 GNAL NRXN3 PKP4 TMEM151A DDX24 KIF1A ADCY5 TIAM1 FKBP8 ZFYVE1 TTBK1 AKT3 NPAS2 FAT1 GCN1 LLGL1 LHFPL4 C2CD2L AFF3 CLIP3 GRK2 MAP1B APBB1 HIVEP3 GABBR1 CPE TRIO ADAP1 MON2 MAP3K12 GNAS CACNA1G DAGLA GTF3C1 ZCCHC14 PTPRS ARPP21 MYH10 ATG2B SYNE1 PTPRN2 CUL9 RAPGEF2 AP2A2 FBXO41 ABCA3 KALRN SYT7 FOXK2 LMTK1 SHANK2 UQCRC1 CTBP1 PTPRT SMARCA4 PINK1 SLC4A4 MICAL2 DOCK4 DUSP8 DAPK1 KAT6A AGAP3 MBD5 NHSL1 CHN1 PPP3CA USP22 RPTOR MIB1 CAMSAP1 CNP SEC14L1 CLSTN1 PCLO KDM6B SLC8A1 TOGARAM1 PCDH1 AGRN EEF1A2 IGSF9B RC3H2 PDZD8 UNC13A TMEM132A SLC6A17 DCTN1 PCDH7 FRMPD4 KCND2 MAPK4 SON KCNH7 UNC13C ARHGAP32 PAK6 GRIK5 RAPGEF4 CDK5R2 SYNPO XPO6 RUSC1 PLCB1 MAST4 GBF1 MINK1 HDLBP ARHGAP39 DIDO1 MAPK8IP1 TPPP NSF CDK16 AKAP9 ATP1A3 ARHGAP23 PRKCB ANK3 TNRC6B AUTS2 CYFIP2 KLC1 KCNH3 ZC3H4 CACNA1E KCNB1 CAND1 ATP5F1B KIF5C NFIX JPH4 NLGN3 GNAO1 DIP2A ASPNAT BIRC6 LARS2 DDN SASH1 ATP6V1B2 KIF21A NRIP1 HK1 RIMBP2 POLR2A NCS1 RHOB NR2F1 GRIN2A ARHGAP35 STXBP5 KIF1B DOT1L RGS7BP SLC4A8 PUM1 DLGAP1 GPR158 MAST1 HDAC4 KIF3C PPP2R1A EP400 SPAG9 MYO18A ZFHX2 BCR MAPK1 FSCN1 FAT4 NRXN2 SRRM2 KCNC3 ABCA2 PACS1 KDM4B PTK2B FCHO1 GAS7 NCAM1 INTS1 DTNA CHD8 LPIN2 EXTL3 WNK1 GRIN2B SPTBN1 TSHZ1 USP6 SRCIN1 TNIK GPAM CASKIN1 TLE3 ASH1L TAOK1 VAMP2 PRRC2B BRD4 CREBBP EPN1 TRIM3 UBE3B ADARB1 DOCK3 KCNQ2 TTYH3 RALGAPB GRAMD1B CACNA1A TANC2 HMGXB3 SALL2 DLG4 KLHL22 PDE2A SLC8A2 PLCH2 PIKFYVE PFKM FAT3 CACNB1 ATP1A1 APC2 EGR1 NCOA2 AP3D1 AKAP6 CKAP5 APP TMOD2 CHN2 TRAPPC10 SBF1 ACLY PDE8B NCOR2 CLCN3 PLXND1 PRKCG CHST2 SEC16A AP1B1 CAMTA1 PCNX2 NDRG4 KDM5C ADCY1 CDC42BPB SIPA1L1 MAP4K4 SPARCL1 NBEA SPRED1 MAP4 CADPS SETX BRSK2 NCOR1 SLC12A6 MAPKBP1 ARHGEF12 FBXL16 PJA2 RHOBTB2 ATP9A MYO10 TSPYL4 TTC3 UNC5A SREBF2 RAPGEFL1 DCAF6 ARHGAP21 NDST1 SYN1 SEC23A FAM171B ANKRD17 NACAD HIPK1 PPP6R1 ATXN1 ZHX3 MTOR EIF4G1 CBX6 CACNB3 IRS2 UBR5 CIC CRMP1 JAK1 MMP24 MYO5A LRRC4B NEDD4 ATP5F1A EP300 SV2A FBXL19 PSD ANKRD52 GRM5 SPTAN1 CUX2 BLTP3B NCOA6 SYNGR1 HERC1 TAOK2 HCN2 NCDN RASGRF1 DENND5A VPS41 SLC22A17 MRTFB APLP1 DOP1A SLC25A23 SCN8A SH3BP4 CDKL5 CDC42BPA TRIM2 DLGAP4 TRIP12 CABIN1 RAP1GAP2 SORBS2 HIVEP1 NCOA1 FAT2 AGAP2 ATP6V0A1 CLEC16A GPR162 CDK17 UBE3C FASN BAG6
Column: ncomms10717-s3.xlsx-ASD_FMRPTargets-Binding_targets_of_FMRP_as_assayed_in_mouse_Darnell_et_al_2011
Caption: Supplementary Data 2Tables for all ASD-risk and ASD-associated gene sets tested for enrichment of sex-differential expression

Genes (83): RHPN2 ANXA2 EMP1 P4HA1 RPN2 COMMD2 ZFP36L1 INPPL1 CXCL16 GADD45G HSPB1 DPYSL3 RALGDS GYPC RPS2 MSN PLXDC2 DTNA NDRG2 CACHD1 TIMP1 PTPRZ1 BAG3 DFFA SLC2A5 CFLAR SLC9A9 H1-2 KCNN3 YBX1 DEPP1 TNFRSF1A TNPO1 CDKN1A NFKBIZ RPS15A PLOD1 MKNK2 TGM2 ABCA1 RGS2 SDF2L1 FBLN2 JUN DYNLT1 RHBDF2 CEBPD METRN VHL SERTAD1 TAGLN2 ADM H2BC5 SFMBT2 DNAJB1 APOC1 SAR1B IGFBP7 ADGRG1 SOX4 PDK4 CPNE3 IGFBP5 ARRDC4 BTG1 CARHSP1 CCDC50 CD14 SLC16A3 EYA2 MCL1 KLF15 S100A10 BTG3 PALLD BST2 VAMP8 NQO1 LYN H2BC21 BCAN GBP2 PTTG1IP
Column: ncomms10717-s3.xlsx-ASD_DEUp_Voineagu-Description
Caption: Supplementary Data 2Tables for all ASD-risk and ASD-associated gene sets tested for enrichment of sex-differential expression

Genes (88): H2BC5 BTG1 DFFA EYA2 P4HA1 CFLAR ABCA1 APOC1 NBPF20 ZFP36L1 RPS15A IGFBP5 BTG3 TNFRSF1A SDF2L1 NFKBIZ PLOD1 BAG3 ADM VAMP8 COMMD2 CEBPD DPYSL3 SAR1B KCNN3 TGM2 CLIC1 EMP1 GYPC TNPO1 NQO1 ANXA2 DYNLT1 BCAN CXCL16 PTTG1IP SFMBT2 CARHSP1 DTNA MSN CD14 IGFBP7 TIMP1 YBX1 S100A10 CACHD1 SOX4 IER3 H2BC21 GADD45G CDKN1A RHBDF2 MKNK2 PALLD HSPB1 SLC9A9 JUN RALGDS RPN2 ARRDC4 PTPRZ1 RHPN2 PDK4 PLXDC2 SLC16A3 H1-2 METRN SLC2A5 KLF15 RPS2 BST2 CCDC50 INPPL1 ADGRG1 TAGLN2 LYN GBP2 MCL1 FBLN2 DNAJB1 VHL NDRG2 SERTAD1 DEPP1 CPNE3 RGS2 HSPA1A NBPF10
Column: ncomms10717-s3.xlsx-ASD_DEUp_Voineagu-Genes_expressed_at_higher_levels_in_ASD_post_mortem_cortex_compared_with_controls_from_differential_expression_analysis_Voineagu_et_al_2011
Caption: Supplementary Data 2Tables for all ASD-risk and ASD-associated gene sets tested for enrichment of sex-differential expression

Genes (121): FNDC4 IDH3B PAK1 SLC25A12 RAB37 NSF SCN4B VGF KIF17 SVOP ATRNL1 PIAS2 ATP6V1A NGEF ATP1B1 GFRA2 SLC25A27 SCN1B ESRRG ELAVL4 CPLX2 TSPYL2 UCHL5 ME3 PVALB CACNA2D3 INA TOX CBLN2 ATP6V1C1 SYT13 SLC29A1 KYAT3 NAP1L5 PTK2B STAMBPL1 COX7A1 CADPS2 ADCYAP1 CAMK1G CADPS CCDC25 NME5 PELI3 ZNF25 NMNAT2 HYLS1 POPDC3 NEFH CHGA TNNT2 CYP2E1 AHI1 PREPL ZNF365 FAM81A ADPRHL1 GABRD NCALD TARBP1 GABRG2 ABLIM2 PTPRT STAC2 ATP1A1 MYOZ3 ACTL6B STEAP2 SLC6A17 ATP2B2 PRKCE F12 OGDHL STXBP1 OXR1 TESC PCSK1 PNMA3 ACTR1B GPRASP2 CKMT1A HAPLN4 SCAMP5 GPX3 MPP1 GAD1 SH3GL2 NAPB VAMP1 ARMC8 EXTL2 ARMCX5 ETS2 DIRAS1 FGF9 ICA1 PFKP UQCRC1 SERTAD4 NEUROD6 GLS2 HARS1 GAD2 ABCG4 ASB13 ENTPD3 ANKRD29 JADE1 CHRM1 CPLX1 STAT4 CABP1 ENO2 KCNS1 SHD ABCB9 PNKD LGI3 BAIAP2L2 RGS7 CIRBP
Column: ncomms10717-s3.xlsx-ASD_DEDown_Voineagu-Description
Caption: Supplementary Data 2Tables for all ASD-risk and ASD-associated gene sets tested for enrichment of sex-differential expression

Genes (124): SCN4B GPX3 STEAP2 CHGA PTK2B NAPB OGDHL ENTPD3 STAMBPL1 NGEF UQCRC1 NEFH CPLX1 BAIAP2L2 MYOZ3 SH3GL2 TESC TSPYL2 ENO2 ATP1A1 HAPLN4 PVALB VGF PNKD IDH3B ARMCX5 AHI1 SVOP GPRASP2 DIRAS1 GABRD CACNA2D3 SLC25A27 PCSK1 ESRRG COX7A1 PREPL TUBGCP5 FNDC4 GFRA2 GABRG2 OXR1 NCALD ARMC8 CADPS CIRBP NSF CADPS2 ATP2B2 SYT13 ZNF25 TOX F12 ICA1 MPP1 ADCYAP1 STXBP1 CCDC25 SHD CKMT1A SCN1B ACTR1B CHRM1 ATP6V1A ABLIM2 ACTL6B ATP1B1 TARBP1 RGS7 JADE1 NAP1L5 PIAS2 ATRNL1 STAC2 ABCG4 RAB37 NEUROD6 CPLX2 ANKRD29 KIF17 VAMP1 CABP1 PTPRT FGF9 SERTAD4 UCHL5 POPDC3 CAMK1G ATP6V1C1 SLC29A1 ME3 NMNAT2 PRKCE HARS1 STAT4 TNNT2 PELI3 HYLS1 PNMA3 FAM81A ELAVL4 GLS2 EXTL2 PAK1 INA ETS2 CBLN2 GAD1 ASB13 ADPRHL1 CYP2E1 SCAMP5 KCNS1 KYAT3 EPHB6 LGI3 SLC25A12 NME5 ABCB9 GAD2 PFKP ZNF365 SLC6A17 PNMA6A
Column: ncomms10717-s3.xlsx-ASD_DEDown_Voineagu-Genes_expressed_at_lower_levels_in_ASD_post_mortem_cortex_compared_with_controls_from_differential_expression_analysis_Voineagu_et_al_2011
Caption: Supplementary Data 2Tables for all ASD-risk and ASD-associated gene sets tested for enrichment of sex-differential expression

Genes (406): JADE1 MAP2K5 CAMSAP3 ATP2B2 OTUB1 PRDM2 STAC2 IGFBP6 BCL7B SULT4A1 DOC2A ATL1 LMO7 PTH2R CACNA2D3 SSX2IP ABCB9 PTPRT RAB40C LRRC49 CLCN6 VAMP2 KLC2 SLITRK5 TRAPPC14 ATP1A1 ABTB1 KCNS2 NDRG4 TAGLN3 CAMK1G GGA3 PRRT3 MICAL2 LRRN4CL ACRV1 CUL3 ABCA5 SV2B GLS2 CYB561 PANK4 TBC1D25 STAMBPL1 USP5 GPI CDH18 YARS1 RAB9B C12orf43 SYP DCTN1 AFTPH ABCF3 SCN4B SNCB MTMR7 SHROOM2 FARSA PRKAG2 GRM8 SLC29A1 SLC25A12 RTN2 CS CKMT1B AP2A1 PPP1R3F SLC6A17 FBXL15 ZNF365 ELAVL4 SEMA3A RAI1 TWF2 MAP1S CDH12 TMEM59L EEF1A2 PPP2R5D SLITRK4 INTS11 NCALD STX3 DPP10 NUDCD3 LPCAT4 ACHE KLHDC3 SRPRA PREP SAE1 PRKCE ABLIM2 TUBG1 PAK3 KRT222 SLC33A2 MPP1 CAND2 TRAPPC9 PGBD5 ATP6V0A1 OGDHL C11orf87 MYOZ3 NECAB3 SEMA4F RAB37 KIF17 HMG20A RCAN2 ZNF385B BBS7 IDH3A FGF9 THEMIS NEURL4 CHGA ELAPOR1 TSPYL2 ADARB1 NPTN AHI1 DPP6 THY1 SCAMP5 GRSF1 DDX24 GALNT17 FAM81A ICA1 GDAP1L1 PEX14 ALS2 KALRN EPM2AIP1 CADPS2 MYPOP ME3 SSBP3 KCNIP4 NUAK1 SPRYD3 LZTFL1 NSF NPM2 MAPK13 RTL10 NEFH GPR162 GABRD POPDC3 NMNAT2 EPB41L1 CPNE5 AP3B2 IQSEC1 CELSR2 ST3GAL6 ARHGEF11 ERLEC1 SLC38A1 INPP4B RNF41 DNAJC27 NDEL1 F12 AARSD1 SYNGR1 GFRA2 CABP1 MKX CERS6 HERC1 NOS2 NCKIPSD TERF2 MAGEE1 TMEM169 CCDC184 ATP6V1E1 ACOT7 MAP3K9 INTS5 MLIP VDAC3 LDB2 MYCBP2 FAM241B SV2A BAIAP2 CLSTN1 PTPN3 AP2S1 MCM4 NGEF LRFN5 FRMPD4 RPRML PDS5B SLC9A6 BTRC EPGN CACNG2 SH3GL2 FIBP CDK5 GLCE SCG5 UBL4A CYP4X1 SMAP2 SLC66A2 DIRAS1 SYNDIG1 ORC5 CKMT1A NPTX1 FBXW7 CHSY3 GABRG2 CPLX1 LRFN2 BSCL2 RALGPS1 DEPDC5 PLPP7 KLC1 VPS33B RNF26 DCAF4 DHPS SLC17A7 GLS RELL2 CLIP3 SLITRK3 USP11 PNKD CCKBR RAB6B FLRT3 PAK1 CDR2 DHDDS WDR54 LGALS8 SLC22A17 PRPF19 PHKG2 MRPS2 PTPRN APBB3 MEN1 OXR1 SCN1B RAB15 ABHD14A HPS6 RRP12 C2CD2L GOT2 ENO2 SLC6A15 ENTPD6 MAPK1 TPRG1L PCSK1 SLC39A3 PWWP2B PIN1 RNMT ASB13 SUGP1 REEP1 OSBPL3 PI4KA DYNLT5 DLG3 DNAI7 CPNE4 FAM133A ABCF2 AARS1 IPCEF1 FAM174B PAM STAU2 LNX1 SLC39A10 NOMO1 MADD DOP1A ANXA6 PFKP ABCG4 AP2A2 RETREG2 CAMK2G ATP2B3 CACNB1 NAPB RHBDD2 NKRF SRA1 CAP2 KIAA0513 LCMT1 ZNF25 CYP2E1 IFT122 HK1 UBE2O CAMKV RUNDC1 MAPK8IP2 DLGAP2 ACTL6B SLC12A5 INA CALY AP2M1 ZBTB24 GPS2 VAMP1 RGS7 SNAP47 RNF123 TMEM268 GAL3ST3 OSBPL10 STAT4 ESRRG ADCY1 RAB11FIP5 ELOVL4 APBA2 FHL2 ITPR1 IDH3G MCF2 STXBP1 DNM1 STRBP THOC5 ASNS CHRM1 CAMK2B PKNOX2 PPME1 LRRC20 SNAP91 SERTAD4 ATG16L1 OBI1 DLK2 KIAA0232 ACTR1B INPP5J PSMD2 B4GALT6 CD99L2 CDH22 HAPLN4 FBXO33 TESC SLC16A14 STX1A CNTNAP2 MPHOSPH8 PISD FIG4 NFYC PPL CDK5R2 CADPS CAMK1D STEAP2 CEND1 CAPRIN2 PRSS3 ATPAF1 TRIM3 NDFIP1 RBFOX1 MARK1 ATP13A2 TOX2 PELI3 SRGAP3 ETNK2 ATP6V1B2 KIFAP3 PPP1R7 CORO2A ANKRD29 CABLES2 ADPRHL1 VSNL1 PLCL2 TRO PNMA6A CNTNAP1 UNC13A CACNA2D2
Column: ncomms10717-s3.xlsx-ASD_CoexDown_M12_Voineagu-Description
Caption: Supplementary Data 2Tables for all ASD-risk and ASD-associated gene sets tested for enrichment of sex-differential expression

Genes (413): NPTN PRDM2 PLPP7 SPRYD3 CAMK1G PISD ME3 PPME1 F12 JADE1 CYB561 ABCG4 AP2A1 TMEM130 DLK2 MPHOSPH8 IDH3G ACOT7 CCDC184 CAP2 MAPK13 TMEM268 DDX24 C6orf136 SLC33A2 PPP2R5D CABP1 CDH18 GLCE HMG20A VDAC3 PAK1 ATP6V1E1 ANKRD34A SLC38A1 FIBP MKX NAPB STAMBPL1 OBI1 LMO7 PREP FBXO33 CHRM1 IGFBP6 REEP1 ATP1A1 ARHGEF11 CYP4X1 ATP2B3 DNM1 ATP2B2 ENTPD6 PANK4 PRKCE GDAP1L1 CAMSAP3 INA NPM2 TUBG1 CUL3 LGALS8 MARK1 NDFIP1 TERF2 PAM ATPAF1 NPTX1 RGS7 PNMA6A FBXL15 OSBPL3 ASNS CDK5R2 ICA1 C12orf43 DHDDS KCNIP4 LRRN4CL OGDHL CAMK2G AP2A2 STAT4 BBS7 SUGP1 OTUB1 FBXW7 KIAA0513 CABLES2 PPP1R7 APBA2 ADARB1 KIAA0232 FRMPD4 LNX1 VAMP2 DIRAS1 VPS33B NFYC KRT222 GPR162 EPHB6 SNAP91 RTN2 CS AHI1 ATP6V1B2 RAB9B GGA3 CYP2E1 MTMR7 SLC6A15 VSNL1 CKMT1A PTPN3 POPDC3 FLRT3 RNF41 SYNGR1 CD99L2 SLC6A17 PCSK1 GABRG2 KIF17 NDRG4 INTS5 PTH2R ABLIM2 TRAPPC14 GRSF1 DNAJC27 WDR54 ABCA5 PI4KA ADCY1 SCN1B BAIAP2 PELI3 RRP12 SCN4B CCKBR CELSR2 PIN1 INPP5J MLIP RBFOX1 ALS2 GABRD ELAVL4 ERLEC1 UBE2O TBC1D25 SEMA3A STAC2 PEX14 NUAK1 RETREG2 RAB11FIP5 RAI1 CAMK2B DCTN1 AARSD1 DPP6 ZNF25 STXBP1 NCKIPSD MYCBP2 RHBDD2 TMEM169 ELOVL4 CAPRIN2 ZNF365 PAK3 CDK5 DNAI7 CAND2 CACNA2D3 NKRF NDEL1 GAL3ST3 SHROOM2 ENO2 SCAMP5 AP2S1 CDH12 ANKRD29 ZNF385B KLC2 DPP10 CACNB1 CACNG2 MCM4 KLC1 INPP4B SV2B NUDCD3 THEMIS KALRN CDR2 MAP3K9 CALY MPP1 CORO2A LZTFL1 ABCF2 CAMKV SSX2IP DOP1A ACTR1B LPCAT4 NEURL4 DLGAP2 PRKAG2 RALGPS1 ST3GAL6 NOS2 NMNAT2 NECAB3 HAPLN4 LRFN2 MYOZ3 CLIP3 ITPR1 CPNE5 GALNT17 ACRV1 INTS11 HK1 THY1 BCL7B SYP STX1A TWF2 ANXA6 PRSS3 STX3 FAM174B GLS TOX2 PNKD GRM8 FIG4 TRO NOMO1 MCF2 YARS1 USP11 SLC22A17 UBL4A CLCN6 RPRML EPM2AIP1 DYNLT5 USP5 SLC16A14 TRAPPC9 SLC17A7 CPNE4 STRBP BTRC ATG16L1 ELAPOR1 PPP1R3F APBB3 FGF9 MAPK1 HPS6 AFTPH SCG5 ABHD14A CHSY3 PRPF19 EPGN RTL10 LCMT1 MAP1S SYNDIG1 DHPS ORC5 SLC12A5 ACTL6B TSPYL2 SULT4A1 VAMP1 SH3GL2 LRRC49 GPS2 SLC39A10 MRPS2 GALNT9 C2CD2L IFT122 CHGA STEAP2 MADD SNCB EPB41L1 ESRRG SV2A PWWP2B PGBD5 FAM241B SNAP47 DEPDC5 B4GALT6 IDH3A MEN1 IQSEC1 FHL2 ATP13A2 RCAN2 MICAL2 F8A1 SERTAD4 ASB13 MAPK8IP2 GLS2 SAE1 SLITRK3 MYPOP SRGAP3 PHKG2 TRIM3 ABTB1 SLC25A12 DOC2A BSCL2 NCALD CEND1 MAP2K5 UNC13A NGEF ATL1 CADPS2 ADPRHL1 AP2M1 PRRT3 IPCEF1 FAM81A PPL SRA1 SLC9A6 SRPRA DCAF4 ATP6V0A1 SLITRK4 LRFN5 RNMT CERS6 OXR1 GPI SMAP2 MAGEE1 HERC1 HSPA12A SEMA4F ABCF3 CAMK1D CNTNAP1 AARS1 CACNA2D2 PDS5B RAB6B FARSA CNTNAP2 PFKP DLG3 TPRG1L PTPRN THOC5 LDB2 GFRA2 LRRC20 CPLX1 PTPRT KCNS2 KIFAP3 PLCL2 NSF ZBTB24 RAB15 ABCB9 AP3B2 TESC C11orf87 KLHDC3 SLITRK5 PKNOX2 RAB37 EEF1A2 CDH22 CKMT1B SLC29A1 GOT2 RAB40C SSBP3 FAM133A RNF123 RNF26 TAGLN3 SLC66A2 ETNK2 NEFH PSMD2 CADPS RUNDC1 SLC39A3 STAU2 TMEM59L ACHE OSBPL10 CLSTN1 RELL2
Column: ncomms10717-s3.xlsx-ASD_CoexDown_M12_Voineagu-Genes_belonging_to_ASD-associated_co-expression_module_M12_which_has_lower_expression_in_ASD_than_control_cortex_Voineagu_et_al_2011
Caption: Supplementary Data 2Tables for all ASD-risk and ASD-associated gene sets tested for enrichment of sex-differential expression

Genes (350): ADGRG1 SEC61A1 NES EMP3 NXT1 TGM2 NHERF1 MOB3C SNRPG MVP LAMB2 DCAF12 TNFRSF1A SAR1B PLOD2 ELF1 PIEZO1 FCGRT AXL PRDX6 ACOX1 TM4SF1 PARP4 HSCB RPLP1 RPS6 GBP2 CDK4 H1-2 CCDC50 DHRS3 TBL1X CDH5 YES1 MGST1 CEBPB LRIG1 APOE ABCA1 BNIP2 TYMP IL18BP APOL3 RAP1B STAT3 PLCD1 NFKBIZ XPR1 PTTG1IP PODXL TLN1 RRAS DBI ASAP3 SCRG1 BCCIP LRRC32 RIN2 SNAP23 ITGAV TSEN34 MERTK TP53BP2 FGF2 JAM2 STOX1 PARP14 CXCL16 PTPN12 MAPKAPK3 PALLD SRGN PPP1R14B ASCC2 SDF2L1 IFITM3 CALR TMBIM1 PDK4 CD99 TGFBR2 RPS15A SASH1 SEMA4B CDK2AP2 VIM ACAA2 ANGPTL4 PNP FYN PLSCR4 ATP6V0E1 ZIC2 PON2 IFITM2 TEAD2 VANGL2 ANO6 AK2 RPN2 TRIP6 LRP4 PTBP1 RDH10 HEY2 FAM111A RAB34 PSME1 ALDH1L1 TRAF3IP2 HDAC1 CMTM3 CD68 GLIS3 S100A16 ACSL5 DEPP1 SERPING1 PLAAT4 TTC38 TPP1 WLS GATAD2A ANOS1 ARHGEF6 CYB5B TAGLN2 RAB29 ACTL6A TDP1 ADAMTS1 CAT CDKN1A NTRK2 FTL RFXANK SAP30L NFIA H2AC20 SOX2 ANTXR1 ACOX2 SP110 TMEM150A FSTL1 NPC2 TIMP1 ANXA2 RHOBTB3 YAP1 PPFIA1 LAP3 GJA1 MYH9 ATP1B2 SUCLG2 CEBPD FBXO8 KLF15 CD81 CCNK RPL14 TIPARP SERP1 LRP10 SOX9 RAB3IL1 FAM107A MAPRE1 ICAM2 HMG20B MSI2 NRAS SLC3A2 ITPKB CTDSP2 PSAT1 SERPINA3 PHF11 CACHD1 S100A10 SEC11A CIB1 DYNLT1 IRF9 GPT2 STK3 SLC16A3 ZFP36L1 CDC42EP4 MCL1 SLC15A3 SERPINB6 CPNE3 ROM1 NIBAN2 CD14 UBXN2A EMX2 NQO1 NECAP2 ITGA6 LPP FXYD5 SHC1 CNIH4 TUBB2B CARHSP1 ALDH9A1 SBF2 CHSY1 CYP4F11 S1PR1 COMT ALDH4A1 LYN ECI2 H2AJ ZNF423 CLDN5 TMEM179B SIPA1 RNF114 HEBP2 GNAI3 SAT1 CNN3 TRIM47 CD151 IFI35 PLIN2 BTG1 CAV1 EMP1 ZFP36 DDIT4 CPT2 SCARA3 SLC39A1 CHPT1 TMT1A MT1A RPS19 PIR TMEM216 IGFBP7 CTSH ITGB1 EPHX1 USP3 HIBADH AK4 TRIOBP WASF2 HSPB1 BGN IGF2BP2 TGFBR3 RUFY3 CYBRD1 LY96 IL10RB HSDL2 RHPN2 ADORA2B SLC44A2 RPL18 GRAMD2B EDNRB TSPO AGT ITGB5 ZC3HAV1 RPS27 RAB31 RHBDF2 SHMT2 BAG3 TMEM51 GNS FGFRL1 CHST3 APPL2 PRCP ZFHX3 YBX1 LGALS3 IL17RB HADHB S100A8 DECR1 NINJ1 FAM89A ENTREP1 B2M PLTP CCNG1 ANXA5 STOM OAF AHNAK XAF1 C1orf162 RPS2 IDH1 CSRP2 DTNA EPAS1 TMX1 DSE CFLAR GNA13 FERMT2 GPR137B AQP4 MSN C1QTNF1 GNA12 EHD4 SLC7A2 VAMP8 SORBS3 UBE2L6 KANK1 BBOX1 SELENON MT1M MT1X EFNA1 GSTP1 TAF10 PITPNC1 IFITM1 GNG5 NFKB1 PRDX1 VAMP5 COL4A1 NFE2L2 BST2 FGR EXOG LIX1 MYL12A NEK6 SERF2 GFAP ADD3 LEPROT RHOC
Column: ncomms10717-s3.xlsx-ASD_CoexUp_M16_Voineagu-Description
Caption: Supplementary Data 2Tables for all ASD-risk and ASD-associated gene sets tested for enrichment of sex-differential expression

Genes (361): S100A16 NHERF1 CDKN1A ALDH9A1 CCDC50 YBX1 AK2 FCGRT PNP SLC39A12 IGFBP7 FYN ABCA1 RPL14 DHRS3 FBXO8 NFKBIZ LEPROT FXYD5 SNAP23 ATP6V0E1 NXT1 CMTM3 SRGN ENTREP1 TEAD2 RAP1B TMX1 STOX1 TAGLN2 NIBAN2 SEC11A LRRC32 NRAS CXCL16 LAMB2 CIB1 GBP2 H2AJ DTNA MAPKAPK3 ZNF423 ITGB5 APOL3 RRAS APOE TIPARP PLTP ANTXR1 HSDL2 RPLP1 HADHB ANXA2 ZC3HAV1 CEBPD RPS6 GJA1 VAMP5 TRIM47 SLC7A2 CDC42EP4 ASAP3 GSTP1 RIN2 SAR1B XAF1 CSRP2 CD151 EFNA1 BGN ACSL5 SDF2L1 APPL2 H1-2 LAP3 FTL NES GNAI2 ATP1B2 LRP10 DSE CCNG1 MT1M LRIG1 HSPB1 SERPINA3 TAF10 KANK1 GPT2 PPFIA1 MSN SAT1 CD14 C1QTNF1 ICAM2 PPP1R14B SEMA4B ZIC2 PLSCR4 HEBP2 GRAMD2B SLC16A3 SERP1 SOD2 BBOX1 NTRK2 PIEZO1 RUFY3 CPT2 TNFRSF1A CARHSP1 B2M CNN3 SELENON SNRPG SBF2 SHMT2 AGT XPR1 CAV1 COL4A1 TMEM150A SORBS3 STOM AQP4 GPR137B MERTK ASCC2 DCAF12 EPHX1 NQO1 ROM1 ELF1 RPL18 ANXA5 ADORA2B SCRG1 SASH1 AXL ACOX1 IL18BP IFI35 DBI EMX2 ADD3 CTSH RNF114 SP110 CTDSP2 NINJ1 TPP1 HSCB EPAS1 SLC44A2 IFITM1 TBL1X YAP1 CD68 ITGAV RFXANK ITGA6 PHF11 STAT3 FAM107A SHC1 H2AC20 TYMP TDP1 EHD4 PRDX6 ZFP36 TMBIM1 TGM2 WASF2 PRDX1 CEBPB CD99 AHNAK PSME1 CHPT1 RAB29 AKR1C3 VIM USP3 TUBB2B GNS DEPP1 MYH9 IDH1 GATAD2A MT1A SUCLG2 BNIP2 RPN2 HDAC1 SLC3A2 ALDH1L1 NFE2L2 DDAH2 MVP GNG5 RDH10 LY96 SERF2 HLA-E PODXL AK4 PSMB8 RPS27 TMEM216 MAPRE1 SERPINB6 GNAI3 PLIN2 S100A8 CYP4F11 GNA13 S100A10 PIR PTPN12 TSEN34 CLDN5 PLOD2 VANGL2 TRAF3IP2 MCL1 HEY2 TMEM179B WLS IL10RB RHOC SCARA3 HLA-A BST2 TRIOBP FERMT2 DYNLT1 C1orf162 LPP KLF15 TMT1A SIPA1 FGFRL1 SOX9 STK3 NECAP2 PSAT1 BTG1 TSPO CDK2AP2 CYB5B DECR1 PITPNC1 COMT CHST3 PTTG1IP ECI2 RPS15A LGALS3 RAB34 MSI2 ITPKB CALR LRP4 PALLD CAT ARHGEF6 CDK4 RAB31 SLC39A1 PRCP UBXN2A EMP3 GFAP RAB5C ANGPTL4 EXOG TIMP1 CPNE3 IGF2BP2 LIX1 ADAMTS1 SEC61A1 ZFP36L1 TM4SF1 RPS19 RHBDF2 CCNK GLIS3 ITGB1 BCCIP NFKB1 RPS2 CYBRD1 ACOX2 YES1 MT1X MGST1 BAG3 PLCD1 PLAAT4 PON2 IFITM2 ANO6 HMG20B CDH5 TP53BP2 FGR ANOS1 SAP30L TLN1 VAMP8 EDNRB IFITM3 MOB3C UBE2L6 JAM2 ZFHX3 CHSY1 FAM89A HIBADH NEK6 DDIT4 SLC15A3 GNA12 IL17RB LYN PTBP1 NPC2 NFIA ACAA2 RAB3IL1 FAM111A S1PR1 SOX2 CD81 CNIH4 CFLAR TTC38 TGFBR2 TAP1 PARP4 ACTL6A CLIC1 SERPING1 FGF2 RHOBTB3 IRF9 PDK4 ALDH4A1 RHPN2 ADGRG1 EMP1 MYL12A PARP14 CACHD1 TMEM51 OAF FSTL1 TGFBR3 TRIP6
Column: ncomms10717-s3.xlsx-ASD_CoexUp_M16_Voineagu-Genes_belonging_to_ASD-associated_co-expression_module_M16_which_has_higher_expression_in_ASD_than_control_cortex_Voineagu_et_al_2011
Caption: Supplementary Data 2Tables for all ASD-risk and ASD-associated gene sets tested for enrichment of sex-differential expression

Genes (1488): CDK5 GSTA4 PNKD TSNAXIP1 SEPTIN5 MOAP1 LPGAT1 HIVEP2 NXPH4 CTBP1 UBXN6 ST6GAL2 THOP1 CFAP46 YBX2 GPR61 CPNE9 RPS6KL1 DECR2 CSMD2 PNPLA7 SAMD14 DLK2 NUAK1 CRH IFFO1 TRNP1 MCM3AP PRSS27 PSMG1 IGSF8 STUB1 GABBR2 LRRC73 IGFBP2 DCLK3 MDH1 CAMSAP3 IGSF21 CRHR1 ATP6V0E2 OBI1 ITFG2 DLX1 PDZD4 FBXL17 PFAS ZMYM2 REEP2 SDAD1 NT5M VSTM2L HCN2 DIRAS1 SFXN1 PARP2 RASIP1 NDN PPIP5K1 TCEAL2 RPRML CCNO TMEM25 CACNG2 SPEF1 NDUFS2 TUBA4A TMEM151B HNRNPH2 VGF HCN1 PRDM2 ASIC1 AP4S1 UCK2 PKM THY1 CFAP36 RTN3 ZNF425 LAMB3 KCNJ9 PCNT CHM KCMF1 MAEA LRTM2 PDP1 MTFP1 GPCPD1 ATXN7L1 RARA SLC26A8 HABP4 JADE1 FBXO45 QTGAL ABCC5 AGBL4 MRPS17 ULK3 RTN4IP1 TRIM23 SEZ6L2 INPP5A SEH1L PCP4 PPP3CA MBLAC1 IFT54 SCARF2 C6orf120 OPRL1 ZNF428 ELMOD1 TUBGCP4 SEPTIN6 VSTM2A IFT57 RGS12 KHDC1 SULT4A1 GPR162 FBXO9 AACS MIA3 KCNS2 BMPER SLC1A6 SLC35F1 FAM216A NDFIP2 VPS51 TBKBP1 RIT2 LARGE1 FABP3 ITGA11 CRACDL DCUN1D2 APBB3 RPH3A BPNT1 LRWD1 KIFC3 CKMT1A TESPA1 CPLX2 ATRNL1 CDH6 KDM7A PHACTR1 ZFP90 NYAP1 CORO2A PRDM4 RPS6KA4 DRC4 MORN3 MOB2 SCN4B FSTL4 ATP6V1E1 NCKIPSD FBLN7 LAMTOR3 MADCAM1 CHRM1 DNAJC27 CIBAR1 PRKCE ASPDH FRMPD4 UQCRC2 VAMP1 ZNF365 ORC5 HAGHL SPG7 UBE2T CITED2 ZNF500 CACNG8 CHAF1A MKRN1 CLEC16A CCDC74A PPP1R13B VAMP2 PLPP7 NOP14 CRACD MAGEE1 GABRA1 SPMIP6 SYT7 HAGH RUSC1 LYNX1 GPALPP1 RECQL4 FRRS1L AKAP1 CALM2 PICK1 STMN3 NOMO1 RASL10A SPNS2 STK32C AJAP1 KCNJ11 CNKSR2 ANKRD54 NAPA WSCD2 GTF2A1 CKB MEF2C PARD6A ADCYAP1 CHML ABLIM2 CENPS RHBDL1 NDUFAF4 ITPR1 ATP2C2 ACAT2 GCC2 SLC7A8 GNB5 PELI3 SYT1 RHOV EGR1 ZMAT4 LMTK3 HSPA12A HDIP1 GLS2 LRP3 HAS1 B9D2 GRIPAP1 DNM3 ZNF483 LZTS3 CADPS2 ZSCAN1 JAKMIP1 CCK SLC9A5 CA7 HNF1A ISLR CYS1 ICA1 NPTX1 NEUROD2 LNP1 SHC3 SSTR2 CARMIL2 ADSS2 ENTPD6 BCL7A RALB RMND5B UNC13A ZFYVE28 CDH22 ANAPC1 SDR16C5 PPL CORT LYPD5 RNF157 BAG5 RNFT2 ELFN1 NAB2 PRRT3 NAGPA NGEF METAP1 EPS15 C2CD5 ARMCX3 AP1S1 STPG1 STAMBPL1 KLHL29 MAL2 GALNT9 CCDC32 SLC27A4 GAD2 GRK5 WIPF3 ZNF786 KIFAP3 HOOK1 ELAVL2 EXTL2 IGLON5 AKR1E2 B4GALNT3 TMEM221 RUFY3 EFCC1 DLGAP2 TIAM1 ATP6V1B2 DMKN NETO2 MCM4 MOB4 ADAM22 PNMA8B MYO1B PGP ITPKA TRAPPC12 EBNA1BP2 SLC9A6 RUNDC1 NUDT19 SYT12 KCNG2 UBQLN1 CGREF1 ANKMY1 C3orf18 IDH3B CCSAP RBFOX3 TRAP1 UBALD1 C1QTNF4 RARB CAMK1 PBX1 ACYP1 CPSF3 RCOR2 RNF187 SGSM1 FEN1 INA SSX2IP DOK4 EGR4 PEBP1 MACROH2A2 SYT3 ACOT7 DIPK1B PSPC1 PDZD7 DCUN1D4 SYNGR3 PITPNM1 ZNF385B MTCL1 DLX6 ZNF584 PHKG2 SLC25A25 SCAMP1 FOXP2 NME5 SRP19 TRMU RPP25 MAPK13 NPM2 CALY GABRB2 OCIAD1 SPHK2 PPP2R2C PPFIA4 EPS15L1 SLC17A6 TSNARE1 ABHD8 KCNQ4 BCAS3 DHX30 CHN1 FBXO44 SMIM43 TLE5 SH3BGRL2 ARMC9 TRAPPC6B DYNLT2B EBP CCAR2 FBXW9 C1orf74 TEX29 NEURL4 CHRD TMEM179 RETREG2 ETV5 LPCAT4 LNX1 ZNF668 LRRTM1 ENO2 ATG4D TAC3 NKD2 SLC37A1 BMAL1 NGB ABTB3 PLXDC1 GRIN2A NUS1 TICAM1 GSS GATAD2B TECPR1 ARL4D SLC66A2 VSNL1 ZFYVE19 ZNF653 ARFGAP1 UNC80 PNMA2 NAPG HS3ST4 NNAT HAPSTR2 DUSP6 EVL RHEBL1 INSYN1 SLC29A1 PHAX DCTN2 SUPT16H STAT4 GDPD5 RXFP1 SLC38A5 CFAP74 NLK TOX2 NDUFAF6 CALM3 BSCL2 MCOLN1 C1orf216 ZNF689 SNAP25 SMIM10L2B KLHL17 ECM1 LRRTM3 IGSF3 WDR7 GPR12 C11orf87 PTMS ASB13 PARM1 NREP SCG5 BMERB1 FNDC10 FAT3 MZF1 CLOCK LRRC49 TRIM52 ZBTB11 NLE1 TRIM54 RUNDC3A CLVS1 ATP5F1A DLG4 IGHMBP2 CRBN ABTB1 RABGAP1L SARS1 ZNF554 NIPAL2 SNRPN NPHP4 FASTK EXTL1 NOL9 MOCS3 DCAF6 SETBP1 OCIAD2 THYN1 EXD3 ATG101 SNX32 CEP250 OCEL1 CSDC2 HECW1 EPHB6 VIPR2 KCNA1 ANO5 POU3F1 DDX51 SPINDOC PLPP6 DAPK3 STK39 SPDYE3 THOC3 SUCLA2 KIFC2 DPP8 FNDC9 TENM2 PPP2R2B ANKRD46 PINK1 CD160 SYT4 CLEC2L NAP1L5 DLG3 BBS7 KCNAB3 ARPP19 IFITM10 VPS13A SLC6A7 PREP MAPRE3 THEM6 ELOVL4 ZRANB1 SUSD4 GABRA4 MYO5A ZDHHC21 SPTSSB CYP2E1 CNTNAP5 BTBD10 LRRC47 RORA JCAD STS C17orf75 KHDRBS3 EEF1A2 VPS50 DNAJA2 ZNF398 TCERG1L CPLX1 TRHDE PPM1H ATP2B2 TNFRSF25 TMEM38A GNG13 SPTBN2 UBQLN4 SPTAN1 SELENOI EGFL7 RBFOX1 GFOD2 EIF4A2 FNDC5 KCNH4 ZFHX2 PRDM11 GABRD ENTREP2 ETV4 SMARCC2 MPPE1 KCNH3 CTXN2 OPA1 RASGRP2 GOLGA7B LIN7B PREPL MAPK6 COX7A1 TPRG1L POU6F1 RET PPP1R7 KCNJ12 FIBP ZNF169 LHX6 ENC1 DRD4 DYRK1B PNKP GRIP2 UBL4A TDRKH CACNB1 XRCC1 KIF5C ILRUN LRRC45 GNL1 RNF112 EFNA3 NOC2L NKRF CAMK2G HMGCR DHPS NR1D1 NDEL1 ARMC5 KLHDC3 AFF2 MLST8 GALE PRKAR2B RAB6A OSBPL6 TTBK2 GRM7 ST3GAL6 PXYLP1 THOC7 SPTB MARK2 LRFN4 TOMM40 CAP2 WNT10B RNF208 C1QTNF2 ARC PDE4A UBP1 KLC2 EID2B SYT5 PCYT2 CDIP1 E4F1 ANK3 CDS1 GARNL3 IPO5 PODXL2 BEX1 CDH18 KCND2 TRO TEDC2 CALM1 GOLGA2 NDUFS1 ERCC3 MTMR4 ZNF513 CAMKK2 HS3ST1 CERK RHOT2 NEFH MFSD6 SCYL1 MANBAL CFAP20 NEFM SLC35E4 SLC2A13 CACNB3 ERLEC1 VPS36 B4GAT1 ZNF75D MAP3K12 LDB2 CBLN4 PIP4P1 TCHH PCNX2 ANK1 CCKBR RSPO2 PCGF1 KCNAB1 TIAM2 KCNS3 TUBGCP6 PLCL2 LUZP1 ATP6V1G2 ADRA1D AGK GRK6 SEMA7A TLCD3B FASTKD1 ZBTB7A NALF1 SYT6 ARMC1 ZFP28 COPS3 SEMA5B KCNIP4 ANKRD24 SPINT2 MRPS30 PSEN2 TMEM169 PJA2 SLITRK4 KLHDC2 PAK5 LRRC4C FBXL15 ARPC5L HMGCLL1 EPHA5 BRD8 HR SPTBN4 NOXA1 MTPAP MIGA2 TLNRD1 TTC39C ZNF25 TMEM35A PPARGC1B ZFP1 SEMA6D NRG1 PTPN5 TBCC MYG1 PAK1 SCAMP5 LZTFL1 CFAP263 ACSL3 EIF4G3 SH3GL2 AFG3L2 COPS7A PI4KA NAP1L3 CA4 ABHD14A MLF2 KATNB1 SH3RF2 SMIM10L2A HMGB3 PSMD12 LIMK1 STX1B PRKAG1 HEXIM1 P2RX6 VPS41 PAFAH1B2 PHF7 INO80B KRT222 IMMT PPP2R5B PTPRT MPND DYNC1H1 SLC1A1 SV2A NAA80 ATR LRATD1 ATG16L1 UQCRHL TUBG1 SLC32A1 EVPL MAP1LC3A SHD LRRC4 CAMTA2 CRELD1 PPP2R1A KCNK1 RAB40C CDYL2 RMP64 MRPL9 AKT3 RIMKLA ARHGEF11 POU6F2 NPPC GOT1 SCN8A SYNPO2 PSD C17orf107 C12orf43 SHROOM2 NDUFB3 TMEM266 APBB1 FAM13B FHL2 TMEM178A COLQ MCRS1 STRBP GPRASP2 PITHD1 PLEKHB2 KCNB1 NELL1 C22orf39 UBL7 IPCEF1 VPS53 MED6 PCMT1 PEX11B RABL2B SURF2 ABCC8 LRRC8B NPDC1 USP33 FARSA CDKL1 NBEA CLTB EIF3C PPM1A FAM219B IQSEC1 BICDL2 RHBDL3 SMKR1 GRIN1 CCM2 GOT2 ZNF248 KLHL22 SPIN2B KIAA1217 AMER3 KCNC2 PPTC7 RAB3A CCDC157 JRK KCNH2 PGK1 CCDC85B PKDCC FGF13 PABPN1 GLCCI1 CTU2 LEO1 SEZ6L MORF4L2 TOMM40L ATXN7L2 ORC2 DGAT2 PRSS16 RGS7 PPFIA3 KCNA2 NIF3L1 RPUSD1 SLC25A4 TCEAL1 NRGN CAMK2N1 ZNF707 ABCF3 GPRIN1 P4HTM GABRG2 MOV10L1 HAPLN1 ANKRD2 SLC8A1 CCNI MATK RPRD1A TAF8 FAM81A ADCK1 DSTN SPAG7 RAB11FIP5 GREM2 KLC1 OSBP2 ATP5IF1 TERF2IP KCTD1 TFB1M NOL6 PSMG3 CCDC51 ABRACL TESC KCNV1 FGF9 PENK NCALD KCNC3 NUDCD3 PLCB4 GLRB SV2B FOCAD EPHB3 FYRD1 SLC2A6 TMEM163 MRFAP1L1 REPS2 ESRRA CAMK4 CORO6 TBC1D30 TCEAL5 COL16A1 SLC12A5 RNF220 ANKRD29 PDHA1 ANKMY2 TMEM240 GJC1 SBNO1 DNAJC11 NEUROD6 MYEF2 PPP2R2D ADAM23 TOLLIP APAF1 FMN1 SERP2 AP3B2 FAM78B SERTAD4 IQCC CABP1 CCDC184 PFKP CAAP1 SYT2 QPCTL KCNJ4 LIAT1 TPBG FBXW2 CFAP410 BORCS8 CEND1 RRP1 MYOZ3 SLC35D4 MYPOP ATXN7L3 TAF13 DDHD2 YPEL5 CNNM1 EIPR1 CHGA USF1 LRFN2 ZFYVE27 ARHGEF3 FMNL1 TUBG2 PLCXD1 SPAST GRIA3 CHPF2 TSPAN9 MRAP2 GPRASP1 CAMK2N2 SYNDIG1 ASPNAT CACNA1A ANKRD42 PDIK1L GPRASP3 WNK2 PRPF19 PTGR3 SBK1 COX11 INPP5J MAPK9 PWWP3A METTL13 CLTC CIAO3 ANKS3 PANK4 BCL11A USP19 C6orf136 ADARB1 MMACHC PIGZ MYADML2 ZDBF2 MROH1 EMX1 CIDEA SSBP3 TSR2 ALDH1A3 CDK5R2 FAM234B PRSS3 NIPSNAP1 MAST1 TENT4A DPP10 MAD1L1 ISCU OGDHL RTN4R RIMS3 ZNF804A ERICH3 CEP72 PHYHIP TMEM268 MRPS25 RFK COL26A1 STYXL2 PANX2 DHX36 OSCP1 OSBPL1A CYTH2 ATP5F1B SIMC1 SDHA ETS2 FAM135B TRIM3 SYMPK EXPH5 NR2F6 ABCG4 GTPBP3 TMEM74B SCN1B UGP2 KCNJ3 KLHL35 SLC35F3 STK11IP POP7 ST3GAL3 PIK3CB HUNK PPM1J CHGB ENTPD4 TRIM58 TMEM132E BHLHE40 FOXRED1 SRRM3 HARS1 NECAB3 SLC45A1 MCF2L SPIDR CHCHD4 GRK2 DTD1 PYM1 BEX4 PMS1 KIF9 SYP CAMKK1 DIRAS2 TRAPPC14 EDN3 HPRT1 ANXA6 PVALB VPS33A TRIM37 RCAN2 DNAJC5 TRIM35 SNRK PCSK1N ACLY CPAP KLC4 GON7 WNT3 NRN1 SMYD2 OXR1 TMEM250 FAM117B FSD1 PPP6R2 ELAVL4 GLS REEP1 CRTAC1 MRPL2 UBE2QL1 AHNAK2 TNFRSF18 RASD2 PCSK2 FXYD7 KIF17 PRRT2 CHD5 UQCC1 RWDD2B B4GALNT1 KAZALD1 MICAL2 PDE4D SETD4 CACNA2D1 SLC30A4 SCN1A LKAAEAR1 FLRT3 UCHL5 AMIGO1 PIK3R1 TMEM120B SNRPA1 SARM1 CERT1 PCNP CSRNP3 WDR97 HPCA SVOP GAD1 CHRNA2 GGT7 PEX5L HYAL3 TBC1D25 TMEM121 ADPRHL1 RAB37 ADRB1 LZTS1 KIF3A DTNB EEFSEC EPHA10 RASL11B PLEKHG5 TBL1XR1 CHRNB2 KCNIP3 CDK14 DTX3 NSG1 EMC1 HNRNPUL2 FAM220A CDK10 KCNQ5 ANKRD39 GLT1D1 BASP1 TTC9B EXOSC6 ANAPC2 FRS3 FBXL19 STAC2 IQCE DCBLD2 VWC2 MATR3 KCNT1 MTMR6 HRC FBXW5 ARPP21 NAP1L2 PRMT8 C1orf115 SLC4A1AP STARD4 G3BP2 PCSK1 LOC730098 SPRYD3 ANKRD13D PDXP PEX14 POMT1 EIF4E1B RGS6 ACTL6B ADCY1 TSPAN13 ATP6V1A RND1 MIB2 TLE2 TRIM11 SLC33A2 SLC7A4 FBLL1 GLB1L2 ZNF839 VDAC1 PKNOX2 CNTNAP2 CPSF1 SANBR GUCY1B1 ATCAY FAXC FBXO3 BAIAP2L2 SENP2 NDUFAF5 SNX21 DGKZ NIM1K KALRN NDRG3 SPATA2L NPTN RTN2 FAM131A RALGPS1 ACE TUBA1B CCDC13 AZIN2 PLPPR5 ALKBH4 MIOS ARF5 COX5A PCP4L1 NECAB1 ATP1B1 SEC23A SENP3 ARHGAP39 ATP2B3 BRF1 VKORC1L1 PLK2 BEX2 GDPD1 AP3M2 ARIH2 RAB11FIP3 XIAP PRMT7 RNF126 ADD2 CACNA1I THOC5 FADS6 N4BP3 CYC1 MAGEF1 GPR158 SCN2B PHOSPHO1 HLF ENSA HMCES LYSMD4 CACNA2D2 VXN TMED8 VPS9D1 ZNF821 NR3C2 PTK2B RNF175 PNMA3 PFDN4 CCDC136 ZFR2 KLHL3 USP35 PPP1R12C GABPB1 CD99L2 ARMCX4 RWDD2A MTUS2 MYH7B KCNS1 ARHGEF4 TRMT9B SNCB GPLD1 TSLIG3C RAPH1 CBX7 ESRRG RELL2 MYT1L IRGQ FITM2 NAPB RNASEH1 ADCK2 KHDRBS2 SOHLH1 TAMALIN ACTR1B ABCB9 DNM1L TSPYL1 SLC45A4 BRI3BP CYRIA TOMM22 GALNT17 MYH10 BRINP3 MDH2 TSPYL5 PPME1 BEND5 CYB561 TSPAN5 PRICKLE1 BEGAIN SH2D5 EPN3 JPH3 MDP1 PPP1R3F GPI TAF4B PRKAR1B PRDM8 PDE1B DCLK1 TAGLN3 FKBP8 SLC2A11 EFNA5 SETD1A AMPH VCPIP1 SLC22A17 KHK NRIP3 ADGRL1 YPEL4 SLC25A12 EFR3A LYRM7 STEEP1 TRPV6 PTGES2 CBARP RGS4 SGSM3 MYOM2 CNST EIF5A2 RNF123 SLC25A40 SAMD10 MAGI3 RHOBTB2 NXPH3 BEAN1 PPP3CB PRR36 RASGRP1 UQCRC1 NOS2 WDR13 ANKRD34C SNX25 PGAM5 DNAJB14 PVR SNAP91 NTN4 NR4A2 MARCHF4 HIPK4 ACTR3B DCAF8 ENDOG MAP4K2 IQSEC3 PI4K2A HMOX2 ST3GAL2 GALNT14 GFRA2 CACNB4 KCNIP2 MYBBP1A YRDC KAT14 CKMT1B ATP6V0D1 LRP8 SERINC3 ZFPL1 SLC25A44 TAFA5 PEG3 STAG3 FBXO16 KIF21A ZNF48 DALRD3 DDX1 C8orf90 KCNF1 STMN1 ROGDI ARMC7 ATP1A1 RAMACL RNF41 CAMK2B BRSK1 KREMEN2 TMEM145 GNAS FAM110A CPT1C NPAS1 NINL KCTD8 PLCB1 C11orf68 CEP43 SEMA6C EXOC8 ZNF184 STXBP5L FOXP1 PPARGC1A GDPGP1 TMX3 STMN2
Column: ncomms10717-s3.xlsx-ASD_CoexDown_M1_Gupta-Description
Caption: Supplementary Data 2Tables for all ASD-risk and ASD-associated gene sets tested for enrichment of sex-differential expression

Paper: PMC4762891 (part 7 of 8)
